Paper: PMC10776601 (part 40 of 47)
Source: Rummagene, which extracts columns of genes from supplementary tables. Genes are given as human symbols even where the study used another organism, and not in the table's order.

Column: 41598_2024_51427_MOESM2_ESM.xlsx-16_shMfn1_TMZ_Jensen_Enrichr-Unnamed_249
Caption: DMSO and shMfn1 TMZ cells, respectively, detected in three replicates per condition (Supplementary Dataset **S1**)  Supplementary Dataset S1
Genes (19): BAG6, BCL2L13, COPS3, COPS5, EIF4B, IFNAR2, LGALS1, MCM4, MCM6, MINPP1, MLANA, NASP, NUCLEOLIN, PLS1, PTPN11, RPS9, SMPDL3A, STUB1, U2AF2

Column: 41598_2024_51427_MOESM2_ESM.xlsx-16_shMfn1_TMZ_Jensen_Enrichr-Unnamed_250
Caption: DMSO and shMfn1 TMZ cells, respectively, detected in three replicates per condition (Supplementary Dataset **S1**)  Supplementary Dataset S1
Genes (18): ARPC2, ARPC3, EIF3E, ERP29, GAPDH, HNRNPA3, HNRNPAB, IFNAR2, MAP2K1, MAPK1, MCM2, MCM5, NSFL1C, NUCLEOLIN, RBBP7, RPS7, STIP1, TRIM28

Column: 41598_2024_51427_MOESM2_ESM.xlsx-16_shMfn1_TMZ_Jensen_Enrichr-Unnamed_251
Caption: DMSO and shMfn1 TMZ cells, respectively, detected in three replicates per condition (Supplementary Dataset **S1**)  Supplementary Dataset S1
Genes (19): ALDH9A1, ARPC3, ATOX1, ATXN10, COPS2, COPS6, EIF4E, ERP29, G3BP1, MAP2K1, PDLIM5, RPL18A, RPS9, SDCBP, SMPDL3A, SNRPA1, SNRPE, TPM4, TXNL1

Column: 41598_2024_51427_MOESM2_ESM.xlsx-16_shMfn1_TMZ_Jensen_Enrichr-Unnamed_252
Caption: DMSO and shMfn1 TMZ cells, respectively, detected in three replicates per condition (Supplementary Dataset **S1**)  Supplementary Dataset S1
Genes (19): ADRM1, ASS1, ATP6V1H, COPS2, COPS5, EIF3D, ESD, FKBP4, GNAS, MAGOH, MAPK3, MARCKSL1, MCM2, MCM6, MTPN, RPS7, RPS9, SNRPE, TPM3

Column: 41598_2024_51427_MOESM2_ESM.xlsx-16_shMfn1_TMZ_Jensen_Enrichr-Unnamed_253
Caption: DMSO and shMfn1 TMZ cells, respectively, detected in three replicates per condition (Supplementary Dataset **S1**)  Supplementary Dataset S1
Genes (19): AAK1, ARFIP1, ARPC2, ATP6V1D, DNAJA1, DUT, EIF3A, FKBP4, KPNB1, MCM2, MTPN, PIN1, PSAP, RAB1A, RPL35A, RPS7, RPS8, SNCA, TPM4

Column: 41598_2024_51427_MOESM2_ESM.xlsx-16_shMfn1_TMZ_Jensen_Enrichr-Unnamed_254
Caption: DMSO and shMfn1 TMZ cells, respectively, detected in three replicates per condition (Supplementary Dataset **S1**)  Supplementary Dataset S1
Genes (19): ARPC3, CANT1, CPE, CYB5A, HDAC2, IGFBP7, KPNB1, MYH10, PFKL, PIN1, PTPN11, RAB1A, RAB5C, RPS5, TPM3, TPM4, TPT1, TXNRD1, UBAP2L

Column: 41598_2024_51427_MOESM2_ESM.xlsx-16_shMfn1_TMZ_Jensen_Enrichr-Unnamed_255
Caption: DMSO and shMfn1 TMZ cells, respectively, detected in three replicates per condition (Supplementary Dataset **S1**)  Supplementary Dataset S1
Genes (18): AP1M1, ARL3, COPS2, CPE, ERAP1, HDAC2, HNRNPAB, IGFBP4, MARCKS, PDXK, PFKP, PLTP, RAB5C, ROCK2, SNRPD3, STX7, TPM3, TPP2

Column: 41598_2024_51427_MOESM2_ESM.xlsx-16_shMfn1_TMZ_Jensen_Enrichr-Unnamed_256
Caption: DMSO and shMfn1 TMZ cells, respectively, detected in three replicates per condition (Supplementary Dataset **S1**)  Supplementary Dataset S1
Genes (18): AAK1, ADRM1, ARL3, CANT1, CUL4A, EIF3B, GLO1, HMCN1, IGFBP4, RAB1B, RPS8, RPSA, SRSF1, TPP2, TRAPPC3, TXNDC5, UBA1, VAPA

Column: 41598_2024_51427_MOESM2_ESM.xlsx-16_shMfn1_TMZ_Jensen_Enrichr-Unnamed_257
Caption: DMSO and shMfn1 TMZ cells, respectively, detected in three replicates per condition (Supplementary Dataset **S1**)  Supplementary Dataset S1
Genes (18): ACO1, AK2, ATP6V1E1, CUL4B, EIF3L, EIF3M, GLO1, HSPA8, MAN2B1, PGD, PIN1, PTPN11, RAB10, ROCK2, RPS5, RPS8, SRI, TRAPPC3

Column: 41598_2024_51427_MOESM2_ESM.xlsx-16_shMfn1_TMZ_Jensen_Enrichr-Unnamed_258
Caption: DMSO and shMfn1 TMZ cells, respectively, detected in three replicates per condition (Supplementary Dataset **S1**)  Supplementary Dataset S1
Genes (19): ACO2, AEBP1, AK2, API5, BLMH, CPE, DNAJA1, EIF3I, EIF4A2, NONO, PFKL, RPS5, SRM, STRN3, STX7, SYNPO, TPD52L2, TUBA4A, WBP2

Column: 41598_2024_51427_MOESM2_ESM.xlsx-16_shMfn1_TMZ_Jensen_Enrichr-Unnamed_259
Caption: DMSO and shMfn1 TMZ cells, respectively, detected in three replicates per condition (Supplementary Dataset **S1**)  Supplementary Dataset S1
Genes (18): ACAT2, ACLY, AEBP1, AHCYL2, COPS8, EIF3L, FUS, GANAB, GLOD4, GOT2, HNRNPAB, MAPK9, RAB1B, RPS11, RPSA, STX7, TPP2, VAPA

Column: 41598_2024_51427_MOESM2_ESM.xlsx-16_shMfn1_TMZ_Jensen_Enrichr-Unnamed_260
Caption: DMSO and shMfn1 TMZ cells, respectively, detected in three replicates per condition (Supplementary Dataset **S1**)  Supplementary Dataset S1
Genes (19): ACAT2, ACO1, ARPC4, ASNS, ATOX1, B2M, CD9, CORO1B, DNAJA2, DNPEP, EIF3I, MINPP1, NIT2, PGD, PREP, PUF60, RPSA, SAE1, SRSF1

Column: 41598_2024_51427_MOESM2_ESM.xlsx-16_shMfn1_TMZ_Jensen_Enrichr-Unnamed_261
Caption: DMSO and shMfn1 TMZ cells, respectively, detected in three replicates per condition (Supplementary Dataset **S1**)  Supplementary Dataset S1
Genes (18): ACO2, ARPC5, ASS1, BAX, CAND1, CORO1B, EEF2, EIF3G, HSP90B1, IFI30, NES, NUCLEOLIN, PGD, RBBP4, STUB1, TMPO, TUBA4A, TYRP1

Column: 41598_2024_51427_MOESM2_ESM.xlsx-16_shMfn1_TMZ_Jensen_Enrichr-Unnamed_262
Caption: DMSO and shMfn1 TMZ cells, respectively, detected in three replicates per condition (Supplementary Dataset **S1**)  Supplementary Dataset S1
Genes (18): ACLY, COPE, COPS4, COPS8, DRG1, EIF2A, EIF4E, EIF4G1, ERP29, HSP90B1, HSPA2, P4HB, PFKL, PUF60, RAP1B, SRI, TUBA4A, UBE2L3

Column: 41598_2024_51427_MOESM2_ESM.xlsx-16_shMfn1_TMZ_Jensen_Enrichr-Unnamed_263
Caption: DMSO and shMfn1 TMZ cells, respectively, detected in three replicates per condition (Supplementary Dataset **S1**)  Supplementary Dataset S1
Genes (18): ACLY, ARSA, COPS3, EIF2S2, EIF3H, ESD, ITGB1, LGALS3, LGALS3BP, MARCKS, MINPP1, NIT2, PFKM, PPM1F, RAP1B, RBBP4, SNRPE, WASF2

Column: 41598_2024_51427_MOESM2_ESM.xlsx-16_shMfn1_TMZ_Jensen_Enrichr-Unnamed_264
Caption: DMSO and shMfn1 TMZ cells, respectively, detected in three replicates per condition (Supplementary Dataset **S1**)  Supplementary Dataset S1
Genes (18): ACTN1, EIF2S1, EIF3A, EIF4B, ESD, FKBP4, HSP90AB1, MCM7, MINPP1, NES, NSFL1C, NUCLEOLIN, PSAP, RPS14, SRM, STUB1, U2AF2, VAPA

Column: 41598_2024_51427_MOESM2_ESM.xlsx-16_shMfn1_TMZ_Jensen_Enrichr-Unnamed_265
Caption: DMSO and shMfn1 TMZ cells, respectively, detected in three replicates per condition (Supplementary Dataset **S1**)  Supplementary Dataset S1
Genes (18): CDC42, COPS6, EIF3B, EIF3E, EIF3L, EIF4G1, ERP29, FBXO2, IGF2R, KPNB1, LGALS1, MARCKSL1, NAA25, NUCLEOLIN, PGK1, PSAP, WDR1, YBX1

Column: 41598_2024_51427_MOESM2_ESM.xlsx-16_shMfn1_TMZ_Jensen_Enrichr-Unnamed_266
Caption: DMSO and shMfn1 TMZ cells, respectively, detected in three replicates per condition (Supplementary Dataset **S1**)  Supplementary Dataset S1
Genes (18): BROX, COPS4, COPS5, CUL4B, EIF3I, ELAVL1, ERP29, IGFBP7, ITGB1, MAPK1, MCM7, P4HB, PGK1, RAB5C, SELENBP1, SNRPD2, SNRPE, TXNL1

Column: 41598_2024_51427_MOESM2_ESM.xlsx-16_shMfn1_TMZ_Jensen_Enrichr-Unnamed_267
Caption: DMSO and shMfn1 TMZ cells, respectively, detected in three replicates per condition (Supplementary Dataset **S1**)  Supplementary Dataset S1
Genes (18): ARL3, ARPC2, COPS3, EIF3F, EIF4A2, ERAP1, ETFA, FKBP4, GANAB, GLOD4, HSP90AB1, IGFBP7, LMNB1, PGK2, RBBP7, RPL18A, SNRPE, TALDO1

Column: 41598_2024_51427_MOESM2_ESM.xlsx-16_shMfn1_TMZ_Jensen_Enrichr-Unnamed_268
Caption: DMSO and shMfn1 TMZ cells, respectively, detected in three replicates per condition (Supplementary Dataset **S1**)  Supplementary Dataset S1
Genes (18): ADRM1, APP, ARPC3, BUB3, DNAJA2, EIF3C, ETFB, FKBP4, GLO1, KPNB1, KRT7, NSFL1C, PGK2, PPP2R1A, PUF60, RBM3, TXNDC5, WDR1

Column: 41598_2024_51427_MOESM2_ESM.xlsx-16_shMfn1_TMZ_Jensen_Enrichr-Unnamed_269
Caption: DMSO and shMfn1 TMZ cells, respectively, detected in three replicates per condition (Supplementary Dataset **S1**)  Supplementary Dataset S1
Genes (17): AHCYL2, AK2, AP1M1, CHORDC1, COPS2, COPS6, EIF3D, HNRNPA1, KPNB1, MCM7, MIF, PTBP1, PTPN11, RAB5C, RBBP4, STUB1, TXNDC5

Column: 41598_2024_51427_MOESM2_ESM.xlsx-16_shMfn1_TMZ_Jensen_Enrichr-Unnamed_270
Caption: DMSO and shMfn1 TMZ cells, respectively, detected in three replicates per condition (Supplementary Dataset **S1**)  Supplementary Dataset S1
Genes (18): AAK1, ACTN4, AEBP1, AP1M1, ARL3, CASP8, COPS5, ETFA, GOT1, MAPK3, P4HB, PFKM, RAB5C, SCPEP1, SPARC, TPD52L2, U2AF2, UBAP2L

Column: 41598_2024_51427_MOESM2_ESM.xlsx-16_shMfn1_TMZ_Jensen_Enrichr-Unnamed_271
Caption: DMSO and shMfn1 TMZ cells, respectively, detected in three replicates per condition (Supplementary Dataset **S1**)  Supplementary Dataset S1
Genes (17): ABCF1, ARL3, ARPC2, ASS1, CAPZB, ECI1, EIF3A, ETFB, GLO1, GOT1, GOT2, KLC1, PFKM, PIN1, RBBP7, SNRPD3, SRRM1

Column: 41598_2024_51427_MOESM2_ESM.xlsx-16_shMfn1_TMZ_Jensen_Enrichr-Unnamed_272
Caption: DMSO and shMfn1 TMZ cells, respectively, detected in three replicates per condition (Supplementary Dataset **S1**)  Supplementary Dataset S1
Genes (17): ACAT2, AK2, ARPC4, CPE, DNAJA1, EIF3A, EIF3B, EIF4E, GLO1, GOT2, HNRNPA3, LAP3, NASP, NUDT5, PTBP1, SPR, SYNPO

Column: 41598_2024_51427_MOESM2_ESM.xlsx-16_shMfn1_TMZ_Jensen_Enrichr-Unnamed_273
Caption: DMSO and shMfn1 TMZ cells, respectively, detected in three replicates per condition (Supplementary Dataset **S1**)  Supplementary Dataset S1
Genes (18): AEBP1, AK2, ARPC4, ARPC5, CASP3, COL5A1, CORO1B, CUL4B, DUT, EIF3B, EIF3M, EZR, LGALS1, MARCKSL1, RPS11, SCPEP1, SCRN1, TPP2

Column: 41598_2024_51427_MOESM2_ESM.xlsx-16_shMfn1_TMZ_Jensen_Enrichr-Unnamed_274
Caption: DMSO and shMfn1 TMZ cells, respectively, detected in three replicates per condition (Supplementary Dataset **S1**)  Supplementary Dataset S1
Genes (18): ACAT2, ACO1, ADAMTS1, AEBP1, ARPC3, ARPC5, B2M, CAPZB, CUL4B, DUT, EEF2, EIF4A2, HSP90B1, ME1, PFKL, RRM2, SDC4, TRIM28

Column: 41598_2024_51427_MOESM2_ESM.xlsx-16_shMfn1_TMZ_Jensen_Enrichr-Unnamed_275
Caption: DMSO and shMfn1 TMZ cells, respectively, detected in three replicates per condition (Supplementary Dataset **S1**)  Supplementary Dataset S1
Genes (18): ACAT2, ACO2, ADRM1, AP1G1, APP, CA6, COPS4, CORO1B, DHX9, EEF2, EIF4A1, MARCKS, NACA, RAP1B, RPL18A, RPS10, SPR, TXNRD1

Column: 41598_2024_51427_MOESM2_ESM.xlsx-16_shMfn1_TMZ_Jensen_Enrichr-Unnamed_276
Caption: DMSO and shMfn1 TMZ cells, respectively, detected in three replicates per condition (Supplementary Dataset **S1**)  Supplementary Dataset S1
Genes (18): AHCYL2, APP, COPS4, COPS8, CORO1B, EIF2A, ERAP1, ERC1, ESD, GNB2, HSP90B1, MAGOH, ME1, MOB1A, SCRN1, SSRP1, TXN, VAPA

Column: 41598_2024_51427_MOESM2_ESM.xlsx-16_shMfn1_TMZ_Jensen_Enrichr-Unnamed_277
Caption: DMSO and shMfn1 TMZ cells, respectively, detected in three replicates per condition (Supplementary Dataset **S1**)  Supplementary Dataset S1
Genes (18): ADAMTS1, ADRM1, ARFIP1, ATP5PO, COPS2, COPS6, EFHD2, HNRNPAB, HSP90B1, MOB1A, NIT2, PGLS, PPP2R2A, PSAP, PSAT1, RAP1B, SKP1, SPARC

Column: 41598_2024_51427_MOESM2_ESM.xlsx-16_shMfn1_TMZ_Jensen_Enrichr-Unnamed_278
Caption: DMSO and shMfn1 TMZ cells, respectively, detected in three replicates per condition (Supplementary Dataset **S1**)  Supplementary Dataset S1
Genes (18): AP1G1, ARPC2, ARSA, COPS6, ECI1, EIF3I, ESD, GNB1, NES, PCBP1, PGK1, PGM2, PTPN11, RAP1B, SOD1, TNPO1, UBAP2L, UBE2L3

Column: 41598_2024_51427_MOESM2_ESM.xlsx-16_shMfn1_TMZ_Jensen_Enrichr-Unnamed_279
Caption: DMSO and shMfn1 TMZ cells, respectively, detected in three replicates per condition (Supplementary Dataset **S1**)  Supplementary Dataset S1
Genes (18): ALB, ARPC2, ARPC3, CCT6B, CUL4A, EIF4G1, ERC1, ESD, FBXO2, IFI30, IGFBP7, IMPDH2, ME1, NEO1, PCBP2, PSAP, SNRPD3, TPD52L2

Column: 41598_2024_51427_MOESM2_ESM.xlsx-16_shMfn1_TMZ_Jensen_Enrichr-Unnamed_280
Caption: DMSO and shMfn1 TMZ cells, respectively, detected in three replicates per condition (Supplementary Dataset **S1**)  Supplementary Dataset S1
Genes (18): ARPC3, BROX, CDK2, EFHD2, EIF3L, GLOD4, HMCN1, HNRNPAB, ITGB1, LGALS3, NACA, NUDT5, PGK1, PGK2, PGLS, PSAP, SNX5, YWHAH

Column: 41598_2024_51427_MOESM2_ESM.xlsx-16_shMfn1_TMZ_Jensen_Enrichr-Unnamed_281
Caption: DMSO and shMfn1 TMZ cells, respectively, detected in three replicates per condition (Supplementary Dataset **S1**)  Supplementary Dataset S1
Genes (18): ALB, ATOX1, ATP6V1C1, ATP6V1E1, DNAJA2, DNM1L, HSP90AA1, HSP90AB1, IGFBP7, LGALS1, NACA, PGK1, PGM2, RPS14, STUB1, TALDO1, TXNDC5, UBE2N

Column: 41598_2024_51427_MOESM2_ESM.xlsx-16_shMfn1_TMZ_Jensen_Enrichr-Unnamed_282
Caption: DMSO and shMfn1 TMZ cells, respectively, detected in three replicates per condition (Supplementary Dataset **S1**)  Supplementary Dataset S1
Genes (18): ALB, AP1M1, ASS1, CPE, EIF3E, EIF3G, ERC1, GLRX3, GNAS, IGFBP7, KRT7, PGK2, RPS17, SPTBN1, SYNPO, TNPO1, TRIM28, WDR1

Column: 41598_2024_51427_MOESM2_ESM.xlsx-16_shMfn1_TMZ_Jensen_Enrichr-Unnamed_283
Caption: DMSO and shMfn1 TMZ cells, respectively, detected in three replicates per condition (Supplementary Dataset **S1**)  Supplementary Dataset S1
Genes (19): ACO1, CPE, CTSA, CYCS, DCXR, DNAJA1, EIF3H, GOT1, MCM7, MIF, NEO1, PGK2, PGLS, PLTP, RAN, RPL18A, RPS11, RPS16, STUB1

Column: 41598_2024_51427_MOESM2_ESM.xlsx-16_shMfn1_TMZ_Jensen_Enrichr-Unnamed_284
Caption: DMSO and shMfn1 TMZ cells, respectively, detected in three replicates per condition (Supplementary Dataset **S1**)  Supplementary Dataset S1
Genes (19): ACO1, ACP1, ACTN4, ATP6AP2, B2M, DNM1L, DYNLRB1, EIF3B, EIF3E, ETFA, FIS1, GOT2, MAGOH, PFKL, PLTP, SNRPD2, STUB1, TPP1, TXNDC5

Column: 41598_2024_51427_MOESM2_ESM.xlsx-16_shMfn1_TMZ_Jensen_Enrichr-Unnamed_285
Caption: DMSO and shMfn1 TMZ cells, respectively, detected in three replicates per condition (Supplementary Dataset **S1**)  Supplementary Dataset S1
Genes (18): ABHD14B, AP1M1, ARPC4, COPS8, CUL4B, DAG1, EIF3E, ETFB, KARS1, MARCKS, P4HB, PGM1, TMPO, TNPO1, TPP1, TRIM28, TXNDC5, XRCC5

Column: 41598_2024_51427_MOESM2_ESM.xlsx-16_shMfn1_TMZ_Jensen_Enrichr-Unnamed_286
Caption: DMSO and shMfn1 TMZ cells, respectively, detected in three replicates per condition (Supplementary Dataset **S1**)  Supplementary Dataset S1
Genes (18): AP1M1, ARFIP1, ARPC5, ATXN10, CDC37, COPS8, EIF2A, GOT1, NEO1, NIT2, P4HB, PRKG1, PTBP1, RCC2, RPL18A, RPS3A, SAE1, VAPA

Column: 41598_2024_51427_MOESM2_ESM.xlsx-16_shMfn1_TMZ_Jensen_Enrichr-Unnamed_287
Caption: DMSO and shMfn1 TMZ cells, respectively, detected in three replicates per condition (Supplementary Dataset **S1**)  Supplementary Dataset S1
Genes (18): ACP1, ARSA, ATXN10, COPE, EEF2, EIF3D, EIF3L, GOT1, GOT2, IDH3A, ITGB1, MANF, NIT2, RANGAP1, RPS19, SCPEP1, TAGLN2, UBAP2L

Column: 41598_2024_51427_MOESM2_ESM.xlsx-16_shMfn1_TMZ_Jensen_Enrichr-Unnamed_288
Caption: DMSO and shMfn1 TMZ cells, respectively, detected in three replicates per condition (Supplementary Dataset **S1**)  Supplementary Dataset S1
Genes (18): ACTN1, ARPC4, CAPZB, COPS4, EIF3D, EIF3I, EIF4G1, EIF5A, GOT2, HSP90AB1, ITGB1, PFKM, PGM1, PPP2R1A, RAD23B, RPS26, SNRPD3, VDAC1

Column: 41598_2024_51427_MOESM2_ESM.xlsx-16_shMfn1_TMZ_Jensen_Enrichr-Unnamed_289
Caption: DMSO and shMfn1 TMZ cells, respectively, detected in three replicates per condition (Supplementary Dataset **S1**)  Supplementary Dataset S1
Genes (18): ACTR2, ARPC4, ARPC5, CKAP5, EIF3A, FBXO2, FUBP1, GLOD4, HMCN1, HSP90AB1, ITGB1, LAP3, MAGOH, MOB1A, PFKM, PRKG1, SPR, WDR1

Column: 41598_2024_51427_MOESM2_ESM.xlsx-16_shMfn1_TMZ_Jensen_Enrichr-Unnamed_290
Caption: DMSO and shMfn1 TMZ cells, respectively, detected in three replicates per condition (Supplementary Dataset **S1**)  Supplementary Dataset S1
Genes (18): ARPC5, ATP6V1E1, BROX, CALU, COPS6, DAG1, DNAJA2, EEF2, EIF3A, EIF5B, EPN2, ETFA, IDH3A, SCRN1, TLN2, TPT1, WDR1, YWHAE

Column: 41598_2024_51427_MOESM2_ESM.xlsx-16_shMfn1_TMZ_Jensen_Enrichr-Unnamed_291
Caption: DMSO and shMfn1 TMZ cells, respectively, detected in three replicates per condition (Supplementary Dataset **S1**)  Supplementary Dataset S1
Genes (18): ADAMTS1, COPS4, COPS5, EEF2, EIF5A, ETFA, ETFB, GRB2, HSP90AA1, PFKP, SFPQ, STUB1, SYNPO, TALDO1, TPT1, TTLL12, UBAP2L, WDR1

Column: 41598_2024_51427_MOESM2_ESM.xlsx-16_shMfn1_TMZ_Jensen_Enrichr-Unnamed_292
Caption: DMSO and shMfn1 TMZ cells, respectively, detected in three replicates per condition (Supplementary Dataset **S1**)  Supplementary Dataset S1
Genes (18): ACTR2, ADSL, AP1G1, ARPC2, COPS4, CXCL10, EIF3B, ETFB, KRT7, MCM7, NPEPL1, P4HB, PFKP, PTBP1, RPS11, RPS23, SNRPD3, TLN1

Column: 41598_2024_51427_MOESM2_ESM.xlsx-16_shMfn1_TMZ_Jensen_Enrichr-Unnamed_293
Caption: DMSO and shMfn1 TMZ cells, respectively, detected in three replicates per condition (Supplementary Dataset **S1**)  Supplementary Dataset S1
Genes (18): ARPC3, ATP6V1E1, B2M, CUL4B, CXCL10, DCT, ECM1, EIF3B, EIF5B, ME1, MIF, MOB1A, PDCD6IP, PFKM, PFN1, PTBP1, SCPEP1, YWHAB

Column: 41598_2024_51427_MOESM2_ESM.xlsx-16_shMfn1_TMZ_Jensen_Enrichr-Unnamed_294
Caption: DMSO and shMfn1 TMZ cells, respectively, detected in three replicates per condition (Supplementary Dataset **S1**)  Supplementary Dataset S1
Genes (18): ACTN4, CAPZB, COPS6, CUL4B, DAZAP1, EEF1D, EFHD2, EIF3A, EIF4A2, HMGB2, HSP90AA1, MOB1A, NACA, RPS11, SCPEP1, TMPO, TWF1, VBP1

Column: 41598_2024_51427_MOESM2_ESM.xlsx-16_shMfn1_TMZ_Jensen_Enrichr-Unnamed_295
Caption: DMSO and shMfn1 TMZ cells, respectively, detected in three replicates per condition (Supplementary Dataset **S1**)  Supplementary Dataset S1
Genes (18): ADSL, AHSA1, ALB, APP, ARPC2, B2M, CAPZB, COPS6, EIF2A, EIF3B, EIF4A2, ETFB, HIBADH, MCM3, PGM2, SPR, SRRM1, TXN

Column: 41598_2024_51427_MOESM2_ESM.xlsx-16_shMfn1_TMZ_Jensen_Enrichr-Unnamed_296
Caption: DMSO and shMfn1 TMZ cells, respectively, detected in three replicates per condition (Supplementary Dataset **S1**)  Supplementary Dataset S1
Genes (18): AAK1, AHCYL2, AKR1B1, APP, ARPC2, ARPC3, ARSA, BTD, CUL4B, ERC1, GM2A, GSPT1, LAMC1, MCM4, PDCD6IP, RANGAP1, RPS10, SPR

Column: 41598_2024_51427_MOESM2_ESM.xlsx-16_shMfn1_TMZ_Jensen_Enrichr-Unnamed_297
Caption: DMSO and shMfn1 TMZ cells, respectively, detected in three replicates per condition (Supplementary Dataset **S1**)  Supplementary Dataset S1
Genes (18): ACTN1, AHCYL2, ARPC3, CPE, EIF4A2, GM2A, IDE, KARS1, MCM5, NACA, PGLS, PGM2, RAD23B, RPS13, SNX3, SPARC, VBP1, YBX1

Column: 41598_2024_51427_MOESM2_ESM.xlsx-16_shMfn1_TMZ_Jensen_Enrichr-Unnamed_298
Caption: DMSO and shMfn1 TMZ cells, respectively, detected in three replicates per condition (Supplementary Dataset **S1**)  Supplementary Dataset S1
Genes (18): ACO1, AHSA1, ALB, APP, CASP8, DNM1L, FBXO2, NACA, PCBP1, PGLS, PGM2, PKM, PREP, PRPF19, SNRPA1, SPARC, TAGLN2, TMPO

Column: 41598_2024_51427_MOESM2_ESM.xlsx-16_shMfn1_TMZ_Jensen_Enrichr-Unnamed_299
Caption: DMSO and shMfn1 TMZ cells, respectively, detected in three replicates per condition (Supplementary Dataset **S1**)  Supplementary Dataset S1
Genes (17): AHCYL2, ALB, AP2A2, BROX, CAPZB, CPE, DNAJC9, EIF2A, IFI30, LAP3, NPEPL1, PCBP2, PGLS, PREP, RANGAP1, TNPO1, TPP1

Column: 41598_2024_51427_MOESM2_ESM.xlsx-16_shMfn1_TMZ_Jensen_Enrichr-Unnamed_300
Caption: DMSO and shMfn1 TMZ cells, respectively, detected in three replicates per condition (Supplementary Dataset **S1**)  Supplementary Dataset S1
Genes (18): ACO1, ACP1, ASL, COPS8, CPE, GM2A, IFI30, MCM3, MCM6, NEO1, PPP3CA, RAD23B, RPS12, SPARC, TALDO1, TLN1, TNPO1, UBE2L3

Column: 41598_2024_51427_MOESM2_ESM.xlsx-16_shMfn1_TMZ_Jensen_Enrichr-Unnamed_301
Caption: DMSO and shMfn1 TMZ cells, respectively, detected in three replicates per condition (Supplementary Dataset **S1**)  Supplementary Dataset S1
Genes (17): ACO1, ACP1, AP1G1, ECI1, EZR, GAPDH, KRT7, LGALS3, MAP4, MCM4, NIT2, PGM1, PKM, SKP1, SYNCRIP, TPP1, UBE2L3

Column: 41598_2024_51427_MOESM2_ESM.xlsx-16_shMfn1_TMZ_Jensen_Enrichr-Unnamed_302
Caption: DMSO and shMfn1 TMZ cells, respectively, detected in three replicates per condition (Supplementary Dataset **S1**)  Supplementary Dataset S1
Genes (17): CASP3, COPS8, EIF5A, FBXO2, IFI30, ITGB1, LGALS3, MCM5, MIF, NPEPL1, PGM1, RPS14, SDC4, SMPDL3A, SNX5, TPP1, UCHL1

Column: 41598_2024_51427_MOESM2_ESM.xlsx-16_shMfn1_TMZ_Jensen_Enrichr-Unnamed_303
Caption: DMSO and shMfn1 TMZ cells, respectively, detected in three replicates per condition (Supplementary Dataset **S1**)  Supplementary Dataset S1
Genes (18): ACTN4, ACTR3, AP1B1, ATP6V1C1, COPS8, DHX9, EIF5A, ERC1, HSP90AB1, LGALS1, MCM3, NIT2, NUDT5, OTUB1, PRKG1, RPS14, SNRPA1, XPO1

Column: 41598_2024_51427_MOESM2_ESM.xlsx-16_shMfn1_TMZ_Jensen_Enrichr-Unnamed_304
Caption: DMSO and shMfn1 TMZ cells, respectively, detected in three replicates per condition (Supplementary Dataset **S1**)  Supplementary Dataset S1
Genes (17): ACTN4, ACTR2, ACTR3, C1QBP, DNAJC9, DNM1L, IDH3A, LGALS1, LIF, MCM2, MCM4, NES, NIT2, SNRPD2, SRRM1, TXN, WDR1

Column: 41598_2024_51427_MOESM2_ESM.xlsx-16_shMfn1_TMZ_Jensen_Enrichr-Unnamed_305
Caption: DMSO and shMfn1 TMZ cells, respectively, detected in three replicates per condition (Supplementary Dataset **S1**)  Supplementary Dataset S1
Genes (18): ACTR2, ATP5PO, EIF5A, ETFA, HARS2, HSP90AA1, ITGB1, LAMA5, LCP1, MCM5, NEO1, NES, NIF3L1, RPL18A, SDF4, SNRPD2, SRRM1, TRIM28

Column: 41598_2024_51427_MOESM2_ESM.xlsx-16_shMfn1_TMZ_Jensen_Enrichr-Unnamed_306
Caption: DMSO and shMfn1 TMZ cells, respectively, detected in three replicates per condition (Supplementary Dataset **S1**)  Supplementary Dataset S1
Genes (17): ACTR2, ACTR3, ETFB, HSP90AA1, HSP90AB1, ITGB1, KARS1, MCM6, PAICS, PCBP1, PDCD6IP, PHGDH, PPA1, PPP2R1A, RAB1A, RPL18A, SNRPA1

Column: 41598_2024_51427_MOESM2_ESM.xlsx-16_shMfn1_TMZ_Jensen_Enrichr-Unnamed_307
Caption: DMSO and shMfn1 TMZ cells, respectively, detected in three replicates per condition (Supplementary Dataset **S1**)  Supplementary Dataset S1
Genes (18): ACTR2, AIMP1, CDC37, CHORDC1, DNAJC9, EIF5B, GAPDH, HDAC2, HSP90AB1, LAP3, MAGOH, PCBP2, PDCD6IP, PPP2R1A, PTBP1, QSOX1, SORD, WDR1

Column: 41598_2024_51427_MOESM2_ESM.xlsx-16_shMfn1_TMZ_Jensen_Enrichr-Unnamed_308
Caption: DMSO and shMfn1 TMZ cells, respectively, detected in three replicates per condition (Supplementary Dataset **S1**)  Supplementary Dataset S1
Genes (17): AHSA1, ARFIP1, CHORDC1, DAG1, ETFA, EZR, HSP90AA1, LCP1, MAP4, MET, PDXK, RAC1, RPS26, SCPEP1, SORD, VDAC1, WDR1

Column: 41598_2024_51427_MOESM2_ESM.xlsx-16_shMfn1_TMZ_Jensen_Enrichr-Unnamed_309
Caption: DMSO and shMfn1 TMZ cells, respectively, detected in three replicates per condition (Supplementary Dataset **S1**)  Supplementary Dataset S1
Genes (17): ADSL, AHSA1, AIMP2, ARFIP1, ATP6AP1, ATP6V0D1, CANT1, CAPZB, CTSB, ETFA, ETFB, MCM6, PKM, SDC4, SMPDL3A, SNX5, UBAP2L

Column: 41598_2024_51427_MOESM2_ESM.xlsx-16_shMfn1_TMZ_Jensen_Enrichr-Unnamed_310
Caption: DMSO and shMfn1 TMZ cells, respectively, detected in three replicates per condition (Supplementary Dataset **S1**)  Supplementary Dataset S1
Genes (16): ACTBL2, ATP6V1C1, CDV3, DHX9, ETFB, GAPDH, MCM2, PDCD6IP, PKM, PTBP1, ROCK2, RPS25, SNRPD3, SPR, UBAP2L, VBP1

Column: 41598_2024_51427_MOESM2_ESM.xlsx-16_shMfn1_TMZ_Jensen_Enrichr-Unnamed_311
Caption: DMSO and shMfn1 TMZ cells, respectively, detected in three replicates per condition (Supplementary Dataset **S1**)  Supplementary Dataset S1
Genes (17): ACTBL2, ALDH9A1, ATP5PO, DBNL, GM2A, MET, NPC2, PTBP1, RANGAP1, RPS28, SCPEP1, SNRPD3, SPTBN1, SYNPO, TXN, VBP1, WBP2

Column: 41598_2024_51427_MOESM2_ESM.xlsx-16_shMfn1_TMZ_Jensen_Enrichr-Unnamed_312
Caption: DMSO and shMfn1 TMZ cells, respectively, detected in three replicates per condition (Supplementary Dataset **S1**)  Supplementary Dataset S1
Genes (18): AHSA1, AKR1A1, AP1G1, ATP5PO, CAPZB, CTSA, GSPT1, HMCN1, LCP1, MTPN, NPC2, RAD23B, RPL27A, RPS11, SCPEP1, SMPDL3A, SRSF1, SYNPO

Column: 41598_2024_51427_MOESM2_ESM.xlsx-16_shMfn1_TMZ_Jensen_Enrichr-Unnamed_313
Caption: DMSO and shMfn1 TMZ cells, respectively, detected in three replicates per condition (Supplementary Dataset **S1**)  Supplementary Dataset S1
Genes (18): ATP6V1E1, B2M, CACYBP, CAPZB, CKAP5, DCTN3, FIS1, GSPT1, LCP1, MCM2, PGM2, RAB1A, RANGAP1, RPS11, RPS20, SLC25A5, SNX1, SPR

Column: 41598_2024_51427_MOESM2_ESM.xlsx-16_shMfn1_TMZ_Jensen_Enrichr-Unnamed_314
Caption: DMSO and shMfn1 TMZ cells, respectively, detected in three replicates per condition (Supplementary Dataset **S1**)  Supplementary Dataset S1
Genes (18): ALDH9A1, B2M, DNM1, GAPDH, GM2A, HDAC2, PGLS, RAD23B, RPS10, RPS21, SLC25A5, SLC3A2, SNX2, SNX3, SPR, SYNPO, UCHL3, XRCC5

Column: 41598_2024_51427_MOESM2_ESM.xlsx-16_shMfn1_TMZ_Jensen_Enrichr-Unnamed_315
Caption: DMSO and shMfn1 TMZ cells, respectively, detected in three replicates per condition (Supplementary Dataset **S1**)  Supplementary Dataset S1
Genes (18): ADAMTS1, APRT, CANT1, DNM1L, EIF2A, EPN2, GAPDH, GM2A, MTPN, PCBP1, PKM, RCC2, RPS10, RPS11, RPS23, SMPDL3A, SNX1, SRI

Column: 41598_2024_51427_MOESM2_ESM.xlsx-16_shMfn1_TMZ_Jensen_Enrichr-Unnamed_316
Caption: DMSO and shMfn1 TMZ cells, respectively, detected in three replicates per condition (Supplementary Dataset **S1**)  Supplementary Dataset S1
Genes (18): ADAMTS1, B2M, CANX, CRK, DNM2, ECM1, EIF2A, MANF, NPEPL1, PCBP2, PGM2, PPM1F, RAB1A, ROCK2, SKP1, SMPDL3A, SNX2, TNPO1

Column: 41598_2024_51427_MOESM2_ESM.xlsx-16_shMfn1_TMZ_Jensen_Enrichr-Unnamed_317
Caption: DMSO and shMfn1 TMZ cells, respectively, detected in three replicates per condition (Supplementary Dataset **S1**)  Supplementary Dataset S1
Genes (18): ACP1, ALDH9A1, APOD, ARSA, CRK, DAZAP1, HDAC2, MCM3, PCBP1, PGLS, PGM2, RPS26, SFPQ, SKP1, SRM, STRAP, TMPO, WBP2

Column: 41598_2024_51427_MOESM2_ESM.xlsx-16_shMfn1_TMZ_Jensen_Enrichr-Unnamed_318
Caption: DMSO and shMfn1 TMZ cells, respectively, detected in three replicates per condition (Supplementary Dataset **S1**)  Supplementary Dataset S1
Genes (18): ALDH9A1, ALDOC, APOE, ARSA, CANT1, CLIC4, EEF1D, EIF2A, FBXO2, FUBP1, MCM4, PCBP2, PGLS, PGM1, PRPS2, RAB1B, STRN3, TNPO1

Column: 41598_2024_51427_MOESM2_ESM.xlsx-16_shMfn1_TMZ_Jensen_Enrichr-Unnamed_319
Caption: DMSO and shMfn1 TMZ cells, respectively, detected in three replicates per condition (Supplementary Dataset **S1**)  Supplementary Dataset S1
Genes (18): ACP1, ARSA, ATP6V1B2, BROX, CALU, EIF5A, FBXO2, MAP4, MAPRE1, MCM5, MTPN, OLA1, PRPS2, ROCK2, SELENBP1, SNX5, SRSF1, TNPO1

Column: 41598_2024_51427_MOESM2_ESM.xlsx-16_shMfn1_TMZ_Jensen_Enrichr-Unnamed_320
Caption: DMSO and shMfn1 TMZ cells, respectively, detected in three replicates per condition (Supplementary Dataset **S1**)  Supplementary Dataset S1
Genes (18): ACP1, ACTN1, ACTR3, AKR1B1, ATP6V1C1, BROX, CD44, GANAB, GRB2, MCM3, MTPN, PGM1, RAB1A, SNRPA1, SNX5, SRI, TALDO1, WBP2

Column: 41598_2024_51427_MOESM2_ESM.xlsx-16_shMfn1_TMZ_Jensen_Enrichr-Unnamed_321
Caption: DMSO and shMfn1 TMZ cells, respectively, detected in three replicates per condition (Supplementary Dataset **S1**)  Supplementary Dataset S1
Genes (18): ACTR2, ATP6V1C1, CANT1, DNAJC9, DNPEP, DYNC1I2, EIF5A, FBXO2, IDE, KRT7, MCM4, PGM1, PPM1F, RAB1A, RAB1B, RPS23, SPTBN1, TALDO1

Column: 41598_2024_51427_MOESM2_ESM.xlsx-16_shMfn1_TMZ_Jensen_Enrichr-Unnamed_322
Caption: DMSO and shMfn1 TMZ cells, respectively, detected in three replicates per condition (Supplementary Dataset **S1**)  Supplementary Dataset S1
Genes (18): ACTR3, BROX, CAND1, CANT1, ECM1, EIF5A, HSP90AA1, KRT7, LCP1, MIF, MYH9, PPP3CA, RAB1B, SNX6, SPTBN1, SRM, SRSF1, STX12

Column: 41598_2024_51427_MOESM2_ESM.xlsx-16_shMfn1_TMZ_Jensen_Enrichr-Unnamed_323
Caption: DMSO and shMfn1 TMZ cells, respectively, detected in three replicates per condition (Supplementary Dataset **S1**)  Supplementary Dataset S1
Genes (18): ACTN4, ACTR2, ACTR3, CDC42, CSTB, CTSA, DAZAP1, MAT2A, MCM5, MCM6, MIF, PDCD6IP, RAB1B, SNX6, SRI, SRSF1, SYNCRIP, TALDO1

Column: 41598_2024_51427_MOESM2_ESM.xlsx-16_shMfn1_TMZ_Jensen_Enrichr-Unnamed_324
Caption: DMSO and shMfn1 TMZ cells, respectively, detected in three replicates per condition (Supplementary Dataset **S1**)  Supplementary Dataset S1
Genes (17): ACTN4, ACTR2, FIS1, GAPDH, HIBADH, HINT1, HSP90AA1, KARS1, KRT7, LCP1, PCNA, PPM1F, PUF60, SELENBP1, SORD, SRSF1, VPS4A

Column: 41598_2024_51427_MOESM2_ESM.xlsx-16_shMfn1_TMZ_Jensen_Enrichr-Unnamed_325
Caption: DMSO and shMfn1 TMZ cells, respectively, detected in three replicates per condition (Supplementary Dataset **S1**)  Supplementary Dataset S1
Genes (17): AHSA1, CDC37, CRIP2, GANAB, HSP90AA1, KARS1, MCM6, MET, MIF, OLA1, PDCD6IP, PRCP, RBBP4, SRM, UCHL1, VPS4A, XRCC5

Column: 41598_2024_51427_MOESM2_ESM.xlsx-16_shMfn1_TMZ_Jensen_Enrichr-Unnamed_326
Caption: DMSO and shMfn1 TMZ cells, respectively, detected in three replicates per condition (Supplementary Dataset **S1**)  Supplementary Dataset S1
Genes (18): ACTN4, AIMP1, AKR1B1, CDC37, CDC42, GNAI2, PDCD6IP, PKM, PRCP, PUF60, RCC2, SLC25A5, SMPDL3A, SORD, SRI, TAGLN2, U2AF2, XPO1
